Paper: PMC11494641
Source: Rummagene, which extracts columns of genes from supplementary tables. Genes are given as human symbols even where the study used another organism, and not in the table's order.

Column: jo4c01761_si_001.pdf-15-Unnamed_3
Genes (5): BBS9 C2 C4A C5 PLAC8
